Source: Rummagene, which extracts columns of genes from supplementary tables. Genes are given as human symbols even where the study used another organism, and not in the table's order.

Genes (2411): EEA1, DHX36, CXCR3, LSM14A, ARPC1B, CHMP2A, ELOB, CD164, RPS4X, NIBAN1, WAC, RBBP7, DDX18, MARCHF7, CDC5L, RGCC, MLF2, RAB27A, MRPS35, FABP5, IKZF3, GGNBP2, CIAO2B, RPS4Y1, EIF3J, EMB, GOSR1, ITGB3BP, CDKN1A, POLR3K, PRRC2C, CHD4, SYTL1, HLA-DQB1, AGPAT2, CNTRL, TMSB4X, MT-ND4, ELOC, ATP6V0E1, CEBPB, RAP1A, BANF1, PCLAF, DNAJA1, MRPL54, SIRT7, KMT2C, EMC3, ATP1B3, KCNAB2, RABL6, UFC1, MT-ND6, ZWINT, FANCI, TBL1XR1, NCOR2, PTPMT1, CENPF, BACC1, GNAI2, MT-ATP8, VDAC1, CAPZA2, DGKZ, SH2D2A, SQSTM1, SEMA4D, CD8B, NUCB1, SFXN1, MT1X, XPO1, GNG2, NUCB2, ILK, NOP53, CD40LG, CISD2, MRPL36, TMBIM4, CYTIP, EEF1A1, FTL, HLA-F, CEBPZ, CCNI, LGALS3, LAMP1, POLR2K, TMCO1, DUSP5, HSBP1, SYTL3, WDR33, LMNA, NDUFB1, H1-3, ZNF24, SSR4, NPC2, NDUFB5, IDS, PAXX, NDUFB6, ANXA6, NR4A1, KRT86, BBLN, M6PR, HLA-DRB1, SAP30, TMEM14C, CDK2AP2, GPS2, POLR2J, TMF1, PTTG1, RESF1, KLRD1, SNRPC, COX5A, NDUFB8, ACP1, DDX46, PSAP, N4BP2, ZNF644, DPP4, KLHL24, CDC42, CARD8, SOD1, GNAS, RPS12, TPX2, GMPS, CMTM6, RPL30, GCC2, ATP5PO, FMNL1, CENPW, CD47, ATP5MC2, XRCC6, SMARCA5, COPB1, VMP1, AKAP9, RNF125, FUNDC2, COPS6, PSMA1, MTDH, SSB, RPS21, COX17, TES, SNRPD3, RPS6KA5, CHRAC1, HAUS3, CRIP1, CHST12, KLRK1, PHLDA1, GADD45GIP1, MORF4L1, CYRIB, RPL36, LGALS1, AUTS2, METTL26, CHD3, TFDP1, HCST, YBX1, NCAPG, PBRM1, SCP2, EIF3L, IFNAR2, SEPTIN6, KIF5B, ACTG1, RPL22, SLFN5, GLO1, ARHGAP15, TOB1, PSMA3, MIDN, ITM2C, PTBP3, ARFGAP3, TMEM238, TPI1, UQCRQ, INPP4B, MFF, DDX17, SEPTIN2, N4BP2L2, PNN, ICAM3, DAZAP2, PPP4C, METTL5, DNAJB6, RPS8, SOCS1, TALDO1, SNRNP25, TUBB4B, SERF2, NDUFB7, POP5, TRAM1, RSL24D1, TSC22D4, RPL18, CALM2, COA4, CSNK2B, GPR108, RPSA, SLC5A3, TMSB10, KIF23, ENY2, EIF3I, NDUFB9, RPS29, PTMA, ATP5F1B, SUGP2, ZFP36L1, CEP350, VAMP2, LCP1, MYCBP2, FYB1, PRPF38B, SRRM2, SAMSN1, AKAP13, SAMHD1, RPL21, VDAC2, RHOC, ACAP2, EIF4A1, COPS2, LAT, DPYSL2, MRPS15, DDRGK1, RPL7, RPL19, BTG2, PA2G4, CHMP1B, ELAVL1, SDHD, PRR13, CBX1, ZNRD2, RUNX3, SMAD7, CARD16, PPP1R10, RAB14, IL7R, SDF2L1, SF3B1, GTF2B, PDLIM2, CD69, SBDS, H2AC11, TSEN15, KLRF1, PLAAT4, RPS16, POLR2B, TRABD, SRSF11, NDUFV2, HNRNPA1, URI1, RACGAP1, KANSL1, PRDX5, CASP3, STMP1, KRT10, LCP2, SSBP1, RALGAPA1, PIM3, DBI, RBM6, WIPF1, BTG3, PLP2, STK4, MT-ND2, BRD1, VRK1, TOP2A, EIF3E, RNASEH2C, DRAP1, COX6B1, SH3GLB1, CHORDC1, CKAP2, NMT1, PRKACB, GLRX3, AKIRIN2, CCT4, RAN, ARHGDIB, OST4, SEC22B, ACTN4, SLC20A1, BTG1, PPP4R3B, PRPF8, ITM2A, DDOST, YTHDC1, RBM38, FIP1L1, HLA-DPB1, ANKRD36C, ZCRB1, BLOC1S6, CD6, EEF1E1, ASXL1, MCM7, KDM6B, TIMP1, EIF2S1, MDH2, HNRNPUL1, NDFIP1, FDPS, POLR2A, TOMM20, CDKN2A, SAT1, NDUFB10, RHOA, S1PR4, NDUFB3, PHIP, ATL3, PET100, MAPKAPK2, ILF2, RNPEPL1, MAZ, SH3KBP1, DNAJC7, HIGD2A, PPIB, CST7, REXO2, ARHGAP45, NRDC, BRD7, TGFB1, CSNK1A1, ATP6V1F, PRDX1, ATP5MF, KIFC1, RHEB, IFRD1, BAZ1A, CCT3, SZRD1, RPLP0, ITPA, TGFBR2, PSMA6, GTF2A2, CDKN2D, ESD, PPDPF, SPCS1, MT-ATP6, NEDD8, CFLAR, RNH1, VAMP8, UBALD2, CERT1, MAP3K12, KPNB1, OAZ1, SNX6, TMEM243, UBB, TMEM230, TXNL4A, NR4A2, SRRM1, NCK1, KDM2A, RTRAF, TMEM70, DCXR, RPL11, DNAJC9, DCP2, TNIP2, RPS26, CDC42SE2, TMEM134, ARID1B, LEPROTL1, PLAAT3, CHCHD2, UFL1, CSNK1G2, C21orf58, MMD, RPL13A, DPY30, RAB1B, PSMD8, SMAP1, WTAP, HCLS1, CAST, DUT, RAPGEF6, MIER1, CIRBP, ERICH1, LSM7, SUPT16H, MAD2L1, YEATS4, POLR1D, MARK3, TRAPPC5, GABARAPL1, YPEL3, BRK1, SF1, TAP1, RNF213, HOPX, MRPS18C, EEIG1, TCERG1, SERBP1, RAC1, HEBP2, CLTA, PSMG2, IL2RG, PSMB9, NAP1L4, MRPL34, H1-10, EIF5A, ATP5F1E, PTPN7, ARL6IP6, DYNLT3, TYMS, CD53, USP36, PRRC2B, CAPZB, POMP, DEGS1, RPL27A, SELENOW, LNPEP, ILKAP, CD151, PPP1CB, PHTF2, ATP5ME, KLF6, GNAI3, EIF3A, CNIH4, SPEN, SEM1, CAMTA1, CD99, RPS20, ENO1, FYN, TPM3, SMDT1, ARF1, ACTB, PPIG, CCDC82, SLC25A3, TAX1BP1, PCMT1, LTB, ZFAND2B, CD81, PSMC1, KPNA4, SFT2D1, RPS5, G3BP2, CXCR6, PYCARD, CD63, SIVA1, EIF3K, CYB5B, DHRS7, MCTS1, SLC10A3, CKAP2L, JADE1, SLC4A7, RPL26, RBM25, MBNL1, RPA2, PSMC3, SNRPN, PRP4K, SAR1A, PCNA, HERPUD1, ELF1, CAPN2, HSPA1A, SYF2, SCAND1, CD247, LDHB, SURF4, ARRB2, CMTM3, MT1G, STOM, PSMD2, RPL9, LUC7L2, PAPOLA, RBMX, OSTF1, EVI2A, TUBA1B, CEMIP2, YWHAB, SLC2A4RG, DNAJC1, DTYMK, TSTD1, RECQL, KMT2E, UFD1, NUDT5, LMO4, PDIA3, PIK3R1, MZT1, SP100, TMEM14B, CHD2, NSA2, CST3, ATG101, OPTN, FOSL2, MTF2, CERS2, CGGBP1, TECR, PRDX3, NDUFA9, PSMD4, MANF, RER1, MAFF, MAPRE1, ZMAT2, HAT1, ITGB1BP1, TMEM107, ACAP1, PPM1K, JMJD1C, SIT1, SMNDC1, MYL12A, CCDC6, EFCAB14, TRAPPC1, ANAPC16, MRPL51, HNRNPA2B1, SPCS3, ZFP36, YTHDC2, DDIT3, MOB4, MICU2, SLC38A1, PAK2, BCL7C, RSRC1, SELENOH, RPS17, ISG20, PHPT1, CLDND1, TC2N, UBE2D3, ERVK3-1, NUDT14, GZMH, ATP2B1, MRPL55, FCER1G, BUB3, ZAP70, PYHIN1, MT-CO1, NUCLEOLIN, MIS12, SUPT5H, PPP2R5A, ACLY, DERL2, ECH1, GHITM, SMCHD1, H4C3, HLA-DRA, PLEKHA2, NUP54, PSMC4, KAT6B, LAMTOR2, RPS11, MAP4, GMNN, AKNA, ADSS2, UBE2B, TCEA1, TOMM6, MGMT, HNRNPU, HSP90B1, DNMT1, SET, SSU72, NSD2, BUD23, POLR2G, TOP2B, SUMO2, THRAP3, PDCD4, CLEC2D, CCT8, GLCCI1, PTBP1, SF3B5, ORC6, SLC30A1, ZNF207, LSM8, OSGEP, CYCS, PCBP2, CALU, RBMS1, GAPDH, CLSPN, CSK, VPS37B, SNRPE, BZW1, CHCHD3, PABPC1, CHTOP, CYFIP2, PTPRC, RPL12, ATP1A1, HNRNPA3, THOC2, ZFAND5, RNF187, MYBL1, ISCA1, RAB8A, RPL7A, PYURF, LIMD2, OSBPL8, SPSB3, HIRIP3, METRNL, RNMT, UQCRH, ZC3H13, RABEP1, ARF5, NDUFA12, PEBP1, ERN1, PPM1G, TBCB, ACAA2, HNRNPD, PPP4R3A, MRPS23, GGH, TBCA, HNRNPA0, UCP2, PIP4K2A, UFM1, MOB2, CDK11B, ALYREF, TAGLN2, GIMAP4, THOC7, PLEKHJ1, GMFB, HBS1L, KRAS, NKG7, AP2S1, CIAO1, PSMD9, EEF1D, SMS, H3-3B, PRF1, GNG5, STK17A, PMM1, PPP1R14B, EIF3F, BHLHE40, TMEM50A, ANP32B, SERPINB1, CITED2, HBP1, NFKBIZ, TIMM13, RPS6, TGOLN2, ATF3, PRKCH, BIN2, TUBA1A, FAM89B, SF3B6, ARPC5L, RASA2, SARNP, ZNF394, HNRNPM, PGK1, RPS15, MTCH1, STAT3, DNAJA2, CHCHD1, TPRKB, FAM162A, WNK1, COPA, CPNE1, TMED9, CPSF6, RTN4, MRPL22, RBBP8, DDX3X, TYROBP, NAA50, ZNHIT1, JMJD6, ARL5A, ATXN1, ADGRE5, MICOS10, KIF15, CAPNS1, RNF167, EIF3B, TSC22D3, HSD17B11, ECT2, LMF2, CCNH, COMMD6, TMEM258, GATAD2A, WAS, GRK6, RABAC1, S100A11, PABPN1, PTPN4, SKP1, ZBED11, ATF7IP, CELF2, GNG10, EIF2S3, ZBTB7A, COTL1, MAP3K2, TMEM256, CALR, SRPRA, DDX39B, SELENOF, DIAPH1, FKBP5, PARK7, MRPL33, MBP, MED6, DEK, NUTF2, RPL28, RAD21, CCDC167, COX6A1, HMGN2, SRSF3, GPAA1, ARID5B, GPRIN3, ACTR3, KHDRBS1, ZNF511, PTGES3, HNRNPH1, FNBP1, NENF, SH3BGRL3, MT-CO3, EIF5, CXCR4, SYNCRIP, RPL27, NDUFA11, COPE, PRDX2, TSR3, TNRC6B, TXNIP, RPL39L, GSTO1, CCDC12, SPTY2D1, TIMM10, VPS51, UHRF1, PIM1, PDCD5, HLA-B, AREG, PRKAA1, ZBTB38, ZNF217, SLC1A4, RPL29, C12orf57, VPS13C, POLR1H, TMEM123, RPS10, CD37, CYBA, TAF7, SBNO1, TNFAIP8, PCBP1, IFI27L2, DYNC1H1, EIF3H, G3BP1, COXFA4, RNF4, TGIF2, PRPF38A, TRIP11, DDX3Y, RPS19BP1, MT2A, RPS6KA3, RPA3, RSRC2, FEN1, ARID1A, TMPO, SEPTIN7, ARAP2, LIMS1, EFHD2, SLC25A6, ZNF706, SCAF11, TIAL1, SERINC1, ECI2, TRAT1, UQCRFS1, CCSER2, MACROH2A1, C1D, TMEM109, UBL5, RTF1, RALA, PRMT2, FIBP, TNFRSF18, MPC1, CD4, CCT2, STAT1, CLTB, CD28, CNN2, SLC25A5, MRPS34, PPP6R1, TOP1, SNRNP27, IDH2, CENPC, RAB7A, CNBP, CCDC34, NEK7, BOLA2, NOSIP, ICOS, KAT6A, DNAJC8, EIF4EBP2, MYL12B, KIF20B, RBCK1, MACF1, SRP14, LSP1, IQGAP1, TERF2IP, RASAL3, GLIPR2, NDUFS6, KRTCAP2, SUMO3, IFI16, MRPS6, MEAF6, NDUFA7, UBE2A, S100A6, NUDT21, CALCOCO2, HNRNPK, BCAP31, WAPL, ZFP36L2, PHF14, GZMA, TMOD3, DOCK8, RPL36AL, NAA10, CD3D, FAM50A, PPP1R18, METTL9, KIAA0040, GOLGA4, GLS, UBE2K, GTF2H5, STARD7, ERP29, RPF1, RALBP1, ECHS1, CARHSP1, NOP58, BIRC3, DNAJC19, XBP1, ARL1, ST8SIA4, OXNAD1, RABGAP1L, MIF, MATK, NCOR1, NUB1, PHB1, CYTH1, ARL4C, COX8A, FDX1, ARL4A, ARL6IP4, GSDMD, RGS10, FERMT3, EIF3M, CENPU, TRA2A, TMEM154, AP3S1, MGP, ARL6IP1, TOX4, CCT5, CLNS1A, PRKAR2A, STING1, RNASET2, MCM6, EID1, UBC, CDK1, IER5, ARPC2, EXOSC8, RBM17, TMEM59, PPIH, CDC26, SRSF7, GAPVD1, COPS3, IRF2BP2, GZMK, ISG15, TAPBP, CREBRF, DBF4, LPIN1, MBD4, CD55, WDR1, RPL37A, XRN2, STK24, PDS5A, NFATC2IP, HSPA4, CDKN2C, MAT2A, GYPC, MRPL14, FXYD5, FAM133B, UBE2Z, SHOC2, CKAP5, ARPP19, ATP5MC3, EMC7, RAB11FIP1, INTS11, SAR1B, TOMM7, CORO1A, CCL5, NT5C, SEC11A, ATP6AP2, ATP5MC1, CDC123, GALNT1, LARP7, CHEK1, IFITM2, ATP6V0B, CNOT2, EIF4A2, UBR4, NDUFA2, RFLNB, TMEM208, CCL4L2, ARHGEF6, CLPP, TOMM22, ADAR, WDR82, FRYL, MCL1, EZR, NSD1, NDUFAF8, GDI2, AIMP1, SMC2, SSRP1, UPP1, PHF20, TSPO, NUDT1, NFKBIA, DNAJC15, MAPK1, H2AZ2, LASP1, TROAP, SOD2, RPLP1, LSM4, SLC38A2, H3-3A, AAK1, NME2, PPP1R2, SFT2D2, NABP1, LCK, TLE4, ANP32A, CIB1, WSB1, FANCA, SRI, FLNA, ANKLE2, PBXIP1, PDCD6, TESC, TSPYL2, VAPA, PJA2, RAP2B, RNF181, PPP1CC, PCM1, TENT5C, TRNAU1AP, YBX3, PER1, FRG1, PDS5B, TOPBP1, TANK, RPL14, ECI1, OSTC, IFITM3, CLK1, UQCR11, STOML2, TBC1D10C, PRKCSH, TXNDC17, LAMTOR5, MED15, USP7, PABPC4, MAGOH, DHX15, PCGF5, IFT25, COMMD8, ANAPC5, LFNG, RBM26, SMIM12, SS18L2, RPS15A, MT-ND1, MRPS16, ARF6, COX16, DDIT4, LARP1, UBE2L3, SRSF4, CDK17, PLEKHO1, FTH1, CLEC2B, PPIA, MAPK3, CD27, RHOH, MRPL32, KRT81, TAF15, SKA2, NUP210, PSMB3, SMC1A, HLA-DMA, TMEM106C, HLA-E, GZMB, CD74, PFDN1, JOSD2, ETFA, PAFAH1B1, FOSB, NHERF1, XPO6, DUSP2, SRGN, USP34, GLRX5, CD52, FKBP11, ZEB2, PPA1, BOLA3, DDX21, DHX9, ISCU, INIP, NDRG1, BCL11B, UBE2I, FKBP8, STX10, TMEM219, PRPF31, TKT, SFSWAP, MGST3, APBB1IP, TPR, PSMC5, TAOK3, KMT2A, RPS23, DNM2, FAM111B, EAPP, IRF2BPL, PTP4A2, DBNL, ACADM, ERBIN, CHD1, METAP2, VKORC1, TIMM8B, YWHAQ, TMX4, PIAS1, KDM5A, VPS29, TIPARP, DGUOK, HACD3, VAMP5, KIF11, RPS3A, PDIA6, LMNB1, FOXP1, SS18, GPBP1, RBX1, RBBP4, COX14, PPP1R15A, POLE4, UBXN4, UTRN, DCN, HP1BP3, VBP1, N4BP1, IMP3, SYNE2, COX6C, SELENOT, SLTM, MRPS33, BTBD6, CAMK4, C18orf32, MT-CO2, PSMC2, RNF115, TMEM170A, PSME2, EEF1G, SMC3, SAC3D1, GUK1, TUFM, PRC1, HNRNPAB, CALM3, PRDM2, VASP, CEBPD, ADI1, B4GALT1, ZNF428, TMED10, POLR2L, PRELID3B, COX7B, ATP2B4, CUTA, PTPN6, ARPC3, NACA, ANXA2R, RNF10, CCND3, GATAD2B, PLAC8, ETFB, RAP1B, ATP5F1D, GLIPR1, TAF3, CACYBP, SELENOK, PSMB4, SRSF9, KGD4, SRSF10, SNU13, CTSC, VEGFB, SUMF2, COX4I1, P2RY10, SPTAN1, RFC1, EIF4A3, PPHLN1, EEF1B2, IQGAP2, SMC5, TCF25, CDK5RAP3, TMEM18, RPP21, KRR1, KHSRP, EIF2S2, HSPA9, MECP2, SRSF1, ETV3, YY1, RANGAP1, AKIRIN1, RPL39, ARPC4, CCT7, CD46, PSMD11, RPS2, SUB1, FKBP1A, SVIP, NDUFAB1, USP14, RPL10A, RPL17, UGP2, EIF4G2, LRPAP1, SAMD3, TRIP12, FOS, ANTXR2, CASP8, EMC10, RPL41, CDC73, PIN1, GSPT1, MCRIP1, TMIGD2, DNAJB14, DYNLRB1, RPS24, GLUD1, GSTP1, NASP, ANKHD1, CDCA8, RIF1, PTPN22, NDUFS7, PNRC1, ST13, HAUS1, SMARCC1, SEPTIN11, DYNLT1, HIPK1, GRPEL1, TACC3, HMGN1, PSMD13, POLR2C, MTPN, ARID5A, ITGB2, YPEL5, PREX1, EEF2, C12orf75, SEC14L1, NDUFS3, RANBP2, SKAP1, RPL22L1, PSMA7, LSM3, IFITM1, H1-2, NRBP1, EBP, CLU, ARLN, DDX24, KLRB1, DNAJB11, APOL6, SMAP2, RSBN1L, CAPZA1, HMGN3, IKBIP, SLC38A5, MT-ND3, EVI2B, ARIH1, DPM1, RPL8, PBX4, MYADM, TMEM126A, MAP2K2, MSH6, BCL2L11, RBM4, HSPE1, ATAD2, CHMP2B, CCNY, ATP6V0E2, UCHL3, HOOK3, KNL1, DNAJB9, NR3C1, RPL10, PAFAH1B3, LSM2, CD59, HLA-DPA1, RAB21, JUND, TAF10, MT-CYB, SMIM10L1, VPS4B, CD2, AATF, YWHAZ, SELENOS, CHMP3, RBBP6, SNX17, HMGB1, RPS14, NAMPT, SAP18, MRPL57, CD160, ANXA1, UQCRB, TMEM167A, CRYBG1, EIF1, CDC42SE1, KLF9, MRPL52, ATM, MICOS13, MT1F, FAM111A, ANKRD44, MCUB, ANP32E, SRSF2, IGFBP5, NPAT, TXNL1, NDUFA5, HNRNPC, RPS27L, C9orf78, PRPF40A, PTMS, CNOT1, INTS6, HNRNPUL2, ZDHHC12, HSPA5, CLIC1, KLF13, RAB5IF, P4HB, SNRPB2, MRPS21, MZT2B, ODC1, MPHOSPH8, MRPS24, PRMT9, MXD4, SON, YTHDF2, ARPC5, LBH, PPP2R5C, H2AJ, CSDE1, ILF3, PGLS, RHOF, XCL2, NOP56, TAGAP, MRPL41, CCDC107, AKT1, TWF2, RACK1, VIM, CFL1, CCAR1, CSTB, STT3B, HECA, HSP90AA1, XRCC5, GMFG, FIS1, SREK1, LITAF, SPCS2, KIF22, ARHGEF1, HUWE1, BTN3A2, REX1BD, UBR5, HDAC1, IDH3G, EIF1AY, ZBTB1, SYNRG, ITGA4, APMAP, XCL1, DR1, PRKDC, CTDSP2, RASSF1, YWHAE, MRPL18, GNB1, CEP55, HINT1, NCAPG2, STAT4, SSNA1, ANXA5, H2AZ1, RPS28, SH3BP1, HMGN4, GRB2, SSBP4, PRELID1, REV1, RPL35A, DYNLL1, VPS26A, ZBTB43, RALY, ABCF1, MKNK2, HSD17B10, MRPL43, ATP5F1C, GTF3C6, MEA1, UQCR10, TOR1AIP1, CCDC124, RTF2, SEC11C, IFI6, PHF19, ZNF292, DNAJB1, B2M, LAPTM5, APOBEC3H, ALOX5AP, SMG1, GZMM, CENPH, MED10, C21orf91, NUFIP2, BIRC5, MCTP2, SRSF6, RBM22, RPS25, SARAF, ARF4, TRIM28, TPT1, NPM1, SOCS4, GTF3A, CBFB, CPNE3, SNX3, ANKRD37, DGCR6L, LBR, USP10, IL6ST, SF3A2, IDI1, ATP5MG, PPP2CA, CD96, TOMM5, PHACTR2, SMARCA4, DEDD2, IL10RA, DDX39A, EIF6, CENPX, DYNLL2, SREK1IP1, VPS28, RCN2, SNRPD2, GTSE1, MKI67, NDUFA3, RPL34, PSIP1, MYH9, CAMLG, SAMD1, DYNC1LI2, FGFR1OP2, SUN2, ITGB1, ZNF148, NFE2L2, LYSMD2, RAD51AP1, TNFRSF1B, GNA13, RILPL2, TPGS2, IGBP1, RFC3, TBC1D1, ADD1, ITSN2, BARD1, CDK12, PSMB2, RCC2, SEC62, LSM6, RPL23, ARHGDIA, MCM5, COMMD1, MBD2, SMARCC2, EIF2AK2, SC5D, CKLF, MOB1A, SP140L, CYLD, PMF1, TACC1, PNRC2, IKZF1, LIG1, POLR3GL, CPT1A, IL32, NDUFC2, POLR2F, HSPA8, RPL38, HNRNPDL, PSMA5, RNF126, POLD4, CENPM, TOR1A, ATP5PB, HMGA1, USP15, POLE3, CNPY2, UXT, H1-5, FAAP20, PARP1, DYNC1LI1, CDKN3, NIN, TAF11, DCK, CKS2, HDGF, ANXA2, PTGDS, RNF7, NDUFB4, MCM3, NONO, STK17B, MAP3K8, RBM3, SNRPB, HSP90AB1, SRP19, PRPSAP1, REL, OCIAD2, BCLAF1, COX7A2, ZC3H15, THYN1, PRKCB, LRRFIP1, MAPRE2, MCM4, ROMO1, RNASEH2B, SNRPA1, MIS18BP1, SNAPC1, DENR, MT1E, BDP1, SEC61G, RPL35, FBL, PFKP, EMC6, MRFAP1, RPL15, PSMD14, TMBIM6, AGO2, NOL7, ENSA, SLC2A3, ETS1, SLC25A24, IAH1, CMC1, ABHD17A, DUSP23, RPS13, BCAS2, MRPL21, IER2, CCT6A, TMX1, ABRACL, DDT, DYNLT2B, MPC2, RPL5, USP1, C1QBP, MRPL28, CALM1, DNAJB4, CFDP1, ANAPC11, CHURC1, SFPQ, NHP2, POLD3, PLIN2, EMD, ZC3HAV1, SPC25, ADAM10, ANKRD11, ASCC3, RAB11A, PDE4B, RBL2, MYO1G, GIMAP7, ERO1A, PARP8, HSPD1, NCK2, ACTR2, IK, STXBP3, RASGRP1, SLBP, DDX5, HPRT1, LPIN2, CANX, GNB2, KLF2, KTN1, ASPM, RPL24, SPOCK2, GSTK1, NDUFS5, SPN, BAZ1B, PIN4, BPTF, SH3BGRL, EMC4, SMARCD1, RNF149, KLRC1, NR4A3, UBA2, CYB5A, FOXO1, ZFAND2A, PHF12, DPH3, MAF, AURKAIP1, TXN2, PSMD7, AHSA1, RBM5, NAE1, IFNGR1, BSG, LUC7L3, COMMD4, S100A4, ATG3, HLA-A, TUBA4A, DDX27, SEC61B, PDE7A, NDUFC1, RAD23A, TUBA1C, DMAC2, MED30, CZIB, BRCA2, FAM107B, PGAM1, ZNHIT3, AMD1, EIF4EBP1, NOP10, BCL2, JAK1, CKS1B, DPP7, HSPA1B, AHNAK, RNPS1, ESCO2, ETF1, CISD3, SYPL1, CNOT6L, SCAMP2, CDC42EP3, JOSD1, GPR171, TMED2, IGFBP7, CCDC88A, CCL3, ZRANB2, GOLGB1, BUD31, NDUFB2, IL2RB, IFNAR1, VCP, SH2D1B, MRPL20, NICOL1, NDUFS8, UQCC2, EIF4E2, PPP1R12A, TNFAIP3, GADD45B, ANXA11, GABARAP, PSMB8, RFC4, H3C4, SEPTIN9, CD48, CDV3, THUMPD1, SEPTIN1, CTSW, COMTD1, YME1L1, ARL6IP5, RPL4, PSMA2, NELFB, ARFGEF1, UBXN1, U2SURP, JUN, ITGAE, C1orf35, SNW1, UBE2D2, PMVK, FLOT1, RPL6, TLE5, CTCF, SNRNP200, SF3B3, EDF1, SERP1, MPG, RPL36A, FUS, MDH1, NXT1, SUCLG1, UBE2V1, ID2, C19orf53, MLEC, SKA3, MZT2A, ORMDL1, EMP3, RPL31, ACYP1, PFN1, CHST11, SF3B2, CAPG, BLOC1S1, HELLS, CSNK1D, CUL3, RGS1, SLC3A2, PUM2, PHF3, NUSAP1, YIPF5, TIMP3, GTF2I, ATRX, CD3E, CCDC85B, UHMK1, CD44, UBE2T, GNPTAB, ATXN7, PRKAR1A, STAG2, TUT4, SUPT6H, DUSP1, RPS27A, FBXW5, COX7A2L, BTF3, WEE1, TRIR, ESYT1, CMPK1, GPR183, ATP5PD, HNRNPL, LY6E, RSF1, PTK2B, UQCRC2, RASGEF1B, TCF19, UBE2N, FAM177A1, POLR2I, TRMT112, EGR1, UPF1, LRRC59, PNP, PFDN5, C11orf58, EIF5B, CDK6, APPL1, SIGIRR, SH2D1A, NDUFA1, NELFE, SLA, BGN, PSMB1, GAMT, MAP1LC3B, RPL18A, MAD2L2, UBR2, DAD1, CCL4, CWF19L2, CIAO2A, RPAIN, NKTR, DYNC1I2, HSPB1, PITPNC1, WBP11, IRF1, RNF166, ANKRD12, LDHA, CHIC2, RPL3, NUDCD2, SPAG7, STIP1, UBE2C, RGS2, TARDBP, MAP4K4, UBA52, EOMES, RPS18, DRG2, PPP1R7, GRK2, RTN3, CENPN, PHACTR4, PDCL3, MRPL11, SLC7A5, FKBP4, PLPBP, CDC50A, YWHAH, AZIN1, IVNS1ABP, CCDC88C, TPM4, TCP1, FXR1, BCAP29, CGAS, IMMT, ANKRD28, ANAPC15, PRDX6, RPS3, UBE2M, AP2M1, ATF4, BLOC1S2, CDCA4, REEP5, SUPT4H1, RBIS, EWSR1, MXD3, PNISR, RRM2, NUCKS1, PSENEN, HLA-C, GPSM3, RAC2, STIM1, WDR83OS, MYL6, PPP2R2A, SLC1A5, SNRPG, ZYX, PCNT, SOS1, RPS27, SNAPC5, H2AX, ARHGAP30, RBPJ, MLH1, BATF, H3C2, USP8, ADD3, BAX, LMAN2, MED4, TXLNA, AP2B1, EZH2, RIOK3, EIF2AK1, OGT, ATP6V0C, PSMB6, ATP5IF1, PSMB5, S100A10, RSL1D1, RCAN3, ATP5MK, PITHD1, MRPS26, DSTN, RPL23A, RPL32, SERTAD1, SUZ12, MT-ND5, CDT1, TRAF3IP3, NDUFA6, FAU, LIME1, TAF1D, IFI27L1, EML4, DDX6, OGA, EPC1, EIF3G, SNRPF, SAFB2, RPLP2, CORO1B, MRPL13, CBLB, PSME1, GCHFR, PIK3IP1, NELFCD, BOD1L1, MT-ND4L, PDCD10, NCAPD2, CD8A, CAND1, RMND5A, PKMYT1, TIPRL, PSMD12, STRAP, PTGER4, TMA7, PFKFB3, AURKB, EVL, RORA, CIT, CASP4, PPP1CA, SAE1, SNF8, DCTN2, SNRPD1, ERH, SPRY1, HADHA, FLI1, ATP2A3, DOK2, COMMD7, RPS7, NDUFAF3, ZC3H18, HCFC1, HMGB2, COX20, HTATSF1, SSR2, ITK, RPS9, BRD2, NUP50, PCNP, GINS2, ARID4B, CHMP4A, RSRP1, CCND2, ST3GAL5, ARGLU1, JTB, NME3, TRA2B, MSN, APOBEC3C, PPP3CA, RBM33, ZFX, CHMP4B, NAA38, SSR3, LPGAT1, BST2, TRIM59, RNF19A, RRM1, CDC37, ITM2B, SKIL, NOM1, TSLIG1, EIF1AX, TUBB, SQOR, JUNB, SNX5, CLIC3, ACIN1, TFAM, SP3, SMARCA2, CD3G, MPHOSPH9, TXN, NUDC, C6orf62, HNRNPF, CAP1, LMAN1, SMC4, NDUFB11, CEP57, TXK, SRP9, ATP5F1A, HSPH1, GABARAPL2, RAB2A, TSC22D2, SH3GLB2, DCTN3, BRD4, CREM, IER3IP1, RASSF5, CMC2, NFKBID, CD7, PUM1, HNRNPR, RNASEK, MESD, NDUFA13, STMN1, ATAD5, ATP5MJ, LYST, LRRFIP2, RBM8A, TOMM40, MRPL47, COX5B, ATP5PF, ADH5, COX7C, JPT1, NSMCE3, DCAF7, TRIM22, SMARCE1, SDCBP, PKM, RPS19, APRT, KCMF1, AIP, PAIP2, LAMTOR4, SRSF5, LAT2, GPX4, TMEM160, LSM5, ZBTB16, VDAC3, SUMO1, CTNNB1, RAB8B, CENPK, GPR65, HIKESHI, EIF3D, ANXA7, CTSD, APOBEC3G, RHOG, EIF1B, RFC2, CBX5, RANBP1, PDAP1, PRMT1, DAZAP1, ADRM1, SYAP1, PFDN2, COPS9, CLIP1, TSPAN14, RPL37, LAG3, RAB5C, RWDD1, RPL13, HNRNPH3, SNRNP70, HIF1A, CDKN1B, ZNF331, NSD3, MIEN1, ROCK1, NFYB, PRDM1, WASF2, CBX3, GET3, PSMB10, RBM39, CASP2, CCNL1, SDF4, DNAJC21, PSPC1, DENND4A, MDFIC, NAP1L1, UBE2S, TLN1, ATP6V1G1, CHCHD10, EIF4B, PSMA4, PDE4D
Column: 12916_2024_3791_MOESM17_ESM.xlsx-Sheet1-gene

Genes (13): ZNF780B, ZNF532, ZNF135, PRDM1, RXRG, RORC, SOX30, HOXA10, SOX10, RUNX2, EOMES, ZNF233, ZFP30
Column: 12916_2024_3791_MOESM18_ESM.xlsx-Sheet_1-TF

Genes (5): PTH1R, METRNL, NTSR1, SKAP1, WASF3
Column: 12916_2024_3791_MOESM19_ESM.pdf-29-Unnamed_1

Genes (6): METRNL, SKAP1, NTSR1, EBAG9, WASF3, PTH1R
Column: 12916_2024_3791_MOESM19_ESM.pdf-37-Unnamed_1

Genes (196): SLC30A1, VASP, PBXIP1, RGS1, COL3A1, DCTN6, NR4A2, MT-ND4, MT-CO2, TSC22D3, BOLA2, SYTL1, SH2D2A, HMBOX1, MT-ND1, CD96, PLA2G2A, PPP2R5C, MT-CYB, IL18R1, SAP30BP, TNFAIP3, MX2, ZNF22, PALM2AKAP2, CBFB, H2AC20, PRP4K, SERPINB9, PDE3B, USP12, SEC14L1, HAVCR2, FOSL2, TGIF1, BBC3, EGR2, MT-CO3, HLA-DQB1, AFF1, GADD45G, CCL20, CD55, ATP6V1H, CCDC71L, PFKFB3, IRF2BPL, TENT5C, RASD1, SLK, LDLRAD4, CTLA4, HPGD, ELF1, HSPA6, ZNF480, STK17A, IL2, MCM6, IFITM2, FRMD4B, MAP3K8, CCNH, PTPN22, CCR5, ITK, SYTL3, PRDM1, KLF13, TRIP11, MT-CO1, H1-4, TSPAN2, PNP, CHD3, RGS16, MT-ATP6, MRPL1, TNFRSF18, EFHD2, NFIA, SLFN5, KIF2A, GPR18, AREG, GCNT1, IFITM1, TRAT1, CCR6, TMEM203, SC5D, KLRK1, RPL13A, SERINC5, IRS2, LEPROTL1, IPCEF1, GIMAP4, VAMP2, MBTPS1, NFKBIZ, TP53INP1, YWHAH, RNF19A, SUSD6, CCR2, PTGDR, JUN, KLRC2, IFI6, ICOS, RCOR1, DDIT3, PIK3R1, PGGHG, PTTG1IP, KLF12, CXCR3, SH3YL1, RNF214, SRGN, TRMT6, FBXO33, KRT81, MED13L, CCL4, AP3M2, INO80, RABGGTB, C1orf56, EVI2A, OGT, ZNF831, CCL3, RASGRP1, AQP3, CXCR4, MAF, RCSD1, RASAL3, CBLB, OXNAD1, MPZL3, GFOD1, SPRY1, SAMSN1, SLC71A1, ID2, CDKN1C, ANXA6, PDE4D, H1-3, MT-ND3, ALOX5AP, PPP2R2D, FOXP1, SLAMF1, CRYBG1, ARHGAP21, TSG101, IER2, IL7R, ANKRD28, LITAF, CLDND1, TDG, PSIP1, PGP, STAT4, HLA-DQA1, IFI16, TCHP, UBE2Q1, CCR7, DUSP16, SDCBP, CSKMT, PPP1CB, MAEA, YWHAG, CISH, RASGEF1B, PLAC8, TOB1, SH3BP5, GPR171, GOPC, CBX1, UTP6, GALM, GNL2, CLK4, BIRC5, BOD1L1, RNF138, SYNGR1
Column: 12916_2024_3791_MOESM20_ESM.xlsx-pvalueLE0_05-gene

Paper: PMC11662534 (part 4 of 4)
